Paper: PMC4264157
Gene lists read by software from the paper's tables and supplementary files (Rummagene). Names were converted to human gene symbols, whatever the organism studied; row order is not kept.

Column: ijms-15-20079.nxml--Dog_1
Caption: or less of responses to drug. Non-sustained episodes, usually the result of drug intervention (**Table 2**)  Apocynin (APO) group detailsC1C2C3C4C5C6C7C8C9C10
Genes (8): C9, C2, C4A, C12orf57, C6, C5, C3, C7
